Paper: PMC6843523
Gene lists read by software from the paper's tables and supplementary files (Rummagene). Names were converted to human gene symbols, whatever the organism studied; row order is not kept.

Column: microorganisms-07-00398.nxml--cgMLST_Complex
Caption: 2016, 71 had no available information about the country where the infection was contracted (**Table 1**)  B. melitensis isolates analyzed in this studyC6C2C9C7C3C15C8C17C4C12C11
Genes (7): C4A C6 C9 PLAC8 C2 C7 C3
